Paper: PMC8505259
Gene lists read by software from the paper's tables and supplementary files (Rummagene). Names were converted to human gene symbols, whatever the organism studied; row order is not kept.

Column: 41380_2021_1069_MOESM1_ESM.docx-2-Supplementary_Table3_Top_polytoxicomania-associated_genes_MAGMA_gene-based_analysis
Caption: drugs individuals showed a highly diverse drug use in the latter group (Supplementary Table **1**)  Supplementary Tables 1-3
Genes (10): ACKR3 CAD KRTAP1-5 OR51G1 PLA2G2E ROCK1 SLC30A3 SLC5A6 SMC2 TASOR2
